Source: Rummagene, which extracts columns of genes from supplementary tables. Genes are given as human symbols even where the study used another organism, and not in the table's order.

Genes (6): BAG6 C6orf47 CLIC1 GPANK1 PRB3 WHR1
Column: gku659.nxml--Unnamed_0

Paper: PMC4150771
